Paper: PMC7960940
Source: Rummagene, which extracts columns of genes from supplementary tables. Genes are given as human symbols even where the study used another organism, and not in the table's order.

Column: main.nxml--Gene
Genes (14): KLF1 CCL15 IL21R IL18R1 G6PC3 IFNAR1 MPL CXCR2 IFNW1 IL1R1 IL33R IL10RA IFNAR2 IL16
